Paper: PMC9247936
Source: Rummagene, which extracts columns of genes from supplementary tables. Genes are given as human symbols even where the study used another organism, and not in the table's order.

Column: 13555_2022_Article_758.nxml--Treatment
Caption: All statements related to topical treatment (statements S1**3**)  Treatment—statements and agreement levelStatement #S13S14S15S16S17S18S19
Genes (6): RPS13 RPS15 RPS16 RPS17 RPS18 RPS19
